Paper: PMC8063852
Source: Rummagene, which extracts columns of genes from supplementary tables. Genes are given as human symbols even where the study used another organism, and not in the table's order.

Column: SCI2020-8837654.nxml--Growth_factor_family
Genes (7): BMP2 BMP3 BMP4 BMP6 BMP7 FGF4 GDF2
